Gene lists read by software from the paper's tables and supplementary files (Rummagene). Names were converted to human gene symbols, whatever the organism studied; row order is not kept.

Genes (140): ABCA2 ABCB1 ABCD3 ABCD4 ABCG1 ACAA2 ACADS ACOT12 ACOT2 ACOX2 ACSBG1 ACSS2 AKR1C3 ALOX12 ALOX15B ALOX5 APOB APOBEC1 APOBEC3C ARSA AWAT1 B4GALNT1 CD74 CDKN1A CEACAM6 CEL CELA3B CEP95 CERS4 CETP CFH CLCA1 CLPS CRACD CTAGE1 CUBN CXCL5 CYP19A1 CYP2J2 CYP39A1 CYP46A1 CYP4A11 DAO DGKD DHRS2 DHRS9 DLEC1 EBP EBPL ECH1 EMP2 ENPP6 FADS3 FASN FCAR FGFBP2 GJD4 GLA GNPAT HSD3B1 IP6K3 JMJD7-PLA2G4B LARGE2 LIPA LIPC LPCAT1 LPL LRP1 LRP2 LSS MAN1B1 MLYCD MOGAT1 MTIF3 MUC13 MVD MVK NR1I2 OSBPL3 PCED1B PCSK9 PCYT2 PDSS2 PECR PEMT PEX16 PEX6 PIGQ PIGT PITPNM1 PITPNM3 PLA2G2D PLA2G4A PLA2G4B PLA2G4D PLA2G4E PLA2G4F PLCB2 PLCG2 PLCH2 PLD1 PLTP PNPLA7 PPP1R3A PPP2R1A PRKAB1 PRMT2IP PSAP PTDSS1 PTGDS PTGS1 QRICH2 RDH12 SBF1 SCAMP2 SCD SERINC1 SERINC2 SERPINA3 SIGMAR1 SLC27A5 SLC6A5 SLFN13 SMPD2 SORL1 SPHK2 SQLE SREBF2 ST6GALNAC4 ST6GALNAC6 SULT2A1 SYCP2 TEX15 TFF3 TM4SF1 TREM1 TRERF1 TSHR UCP3 VRK3
Column: srep36123-s2.xls-Table_S1_Exon_Capture_SNPs-Unnamed_35; srep36123-s2.xls-Table_S2_Gene_Summary-Table_S2_Gene_Summary
Caption: Supplementary Tables

Genes (775): A4GALT AACS AASDHPPT ABCA1 ABCA2 ABCB1 ABCB10 ABCB4 ABCD1 ABCD2 ABCD3 ABCD4 ABCG1 ABHD4 ACAA1 ACAA2 ACACA ACACB ACAD8 ACADL ACADM ACADS ACADSB ACADVL ACAT2 ACBD3 ACER1 ACER2 ACER3 ACLY ACOT1 ACOT11 ACOT12 ACOT13 ACOT2 ACOT4 ACOT7 ACOT8 ACOT9 ACOX1 ACOX2 ACOX3 ACSBG1 ACSL1 ACSL3 ACSL4 ACSL5 ACSL6 ACSS2 ADAM32 ADIPOR1 ADIPOR2 ADM AGPAT1 AGPAT2 AGPAT3 AGPAT4 AGPAT5 AGPS AGXT AHSG AKR1B10 AKR1C1 AKR1C2 AKR1C3 AKR1C4 AKR1D1 ALDH1A3 ALDH3A2 ALDH3B1 ALDH3B2 ALOX12 ALOX12B ALOX15 ALOX15B ALOX5 ALOX5AP ALOXE3 AMACR AMBN AMELX AMELY AMH AMTN ANG ANGPTL3 ANGPTL4 ANKS1A ANXA1 AOAH APOA1 APOA2 APOA4 APOA5 APOB APOBEC1 APOBEC3C APOC1 APOC2 APOC3 APOC4 APOD APOF APOL1 APOL2 APOL5 APOM ARHGAP6 ARSA ARV1 ASAH1 ASAH2 ATP8B1 AWAT1 AWAT2 AZGP1 B3GALT1 B4GALNT1 B4GALNT2 B4GALT4 BAAT BARX1 BCL2L14 BCO2 BDH2 BMPR1B BRD7 BTN2A1 BTN3A1 BTNL3 C16orf54 C20orf96 C4orf17 CARMIL3 CAT CATSPERG CCDC13 CCDC8 CCR1 CD163L1 CD200R1L CD36 CD3E CD3G CD46 CD52 CD55 CD74 CD81 CDC42EP1 CDHR5 CDIPT CDKN1A CDS1 CDS2 CEACAM5 CEACAM6 CEL CELA3A CELA3B CEP295 CEP95 CERCAM CERK CERS2 CERS3 CERS4 CERS5 CETP CFH CGA CH25H CHKA CHPT1 CLC CLCA1 CLCA4 CLCF1 CLPS CLU CMAS COA1 COLGALT1 COLGALT2 COQ2 CORIN COX20 CPNE1 CPNE3 CPNE6 CPNE7 CPOX CPT1A CPT1B CPT1C CPT2 CRACD CRAT CRISP1 CRLS1 CROT CRYL1 CTAGE1 CTSG CTSK CUBN CXCL5 CXCL8 CYB5R3 CYBB CYP11A1 CYP11B1 CYP11B2 CYP17A1 CYP19A1 CYP21A2 CYP26A1 CYP27B1 CYP2J2 CYP39A1 CYP3A4 CYP3A5 CYP46A1 CYP4A11 CYP4F2 CYP4F3 CYP4F8 CYP51A1 CYP7A1 CYP7B1 DAGLA DAO DCTN6 DCXR DDHD1 DDO DEFB1 DEGS1 DGAT1 DGAT2L6 DGKD DGKE DGKK DHCR24 DHCR7 DHRS2 DHRS3 DHRS4 DHRS9 DHX9 DLEC1 DLX1 DLX2 DNAJC30 DNM1L DOLK DPAGT1 DPM1 DPM2 DPM3 DSG1 EBP EBPL ECH1 ECHS1 ECI1 ECI2 EDF1 EHHADH ELOVL1 ELOVL2 ELOVL3 ELOVL4 ELOVL5 EMP1 EMP2 ENAM ENPP6 ENPP7 ERG28 ETNK1 FAAH FABP1 FABP2 FABP5 FABP6 FABP7 FADS1 FADS2 FADS3 FAM111A FAM111B FAM9C FASN FCAR FDFT1 FDPS FDX1 FDXR FGF4 FGFBP2 FPR1 FPR3 FRA10AC1 GALC GBA1 GBA2 GGPS1 GGT5 GIGYF1 GJD4 GLA GLYAT GM2A GNE GNPAT GOLGA4 GPAA1 GPAM GPAT4 GPX4 GPX5 GUCY2C GZMB HACL1 HADH HADHA HADHB HAO1 HAO2 HBB HDLBP HEXA HEXB HMGCR HMGCS1 HMGCS2 HMGN5 HNF4A HPGD HSD11B1 HSD11B2 HSD17B1 HSD17B10 HSD17B11 HSD17B12 HSD17B2 HSD17B3 HSD17B4 HSD17B6 HSD17B7 HSD17B8 HSD3B1 HSD3B2 HSD3B7 HUS1B ICAM1 ICAM2 ICAM4 IDH1 IDI1 IDI2 IFNA8 IL4 IMPA1 INPP5E IP6K3 IRF7 ITPRID1 IZUMO2 KLF8 KLK4 KRT36 KRT78 KRTAP5-2 KRTAP5-4 KRTAP5-8 LAIR1 LARGE1 LARGE2 LCAT LCE3A LCE3B LCN12 LCN6 LCN8 LDLR LDLRAP1 LGALS13 LILRB1 LIPA LIPC LIPE LIPF LIPG LIPI LIPJ LIPT1 LLPH LPA LPCAT1 LPCAT2 LPCAT4 LPGAT1 LPL LRP1 LRP2 LRP5 LRP8 LSS LST1 LTA4H LTC4S LTF LYPLA1 LYPLA2 MAGEA4 MAGEB6 MAN1B1 MBTPS1 MBTPS2 MCAT MCM7 MECR MEGF10 MEPCE MGLL MGST2 MGST3 MIF MLYCD MMP20 MOGAT1 MPHOSPH9 MRGPRX4 MRPL33 MRPL39 MS4A4A MSMO1 MSX1 MSX2 MTCH1 MTDH MTIF3 MTM1 MTMR1 MTMR10 MTMR11 MTMR12 MTMR2 MTMR3 MTMR4 MTMR6 MTMR7 MTMR9 MTTP MUC13 MUCL1 MVD MVK NANS NDUFAB1 NDUFB4 NDUFS5 NEK5 NEU3 NPC1 NPC1L1 NPC2 NPFFR2 NR0B1 NR0B2 NR1H4 NR1I2 NR2F2 NR5A1 NSDHL NSMAF OCRL OGFRL1 OLAH OPN1SW OSBP OSBP2 OSBPL10 OSBPL11 OSBPL1A OSBPL2 OSBPL3 OSBPL5 OSBPL6 OSBPL7 OSBPL8 OSBPL9 OXSM PAFAH1B1 PAFAH1B2 PAFAH1B3 PAFAH2 PAGR1 PBX1 PC PCCA PCCB PCED1B PCSK9 PCYT1A PCYT1B PCYT2 PDE3A PDSS1 PDSS2 PECR PEMT PEX1 PEX10 PEX11A PEX11B PEX11G PEX12 PEX13 PEX14 PEX16 PEX19 PEX2 PEX26 PEX3 PEX5 PEX6 PEX7 PGS1 PHYH PI4KA PI4KB PIGA PIGB PIGC PIGF PIGG PIGH PIGK PIGL PIGM PIGN PIGO PIGP PIGQ PIGS PIGT PIGU PIGV PIGW PIGX PIGY PIGZ PIK3C2A PIK3R1 PIP PIP4K2A PIPOX PISD PITPNA PITPNB PITPNM1 PITPNM3 PLA1A PLA2G10 PLA2G12A PLA2G12B PLA2G15 PLA2G1B PLA2G2A PLA2G2D PLA2G2E PLA2G2F PLA2G3 PLA2G4A PLA2G4B PLA2G4C PLA2G4D PLA2G4E PLA2G4F PLA2G5 PLA2G6 PLA2G7 PLAA PLB1 PLCB1 PLCB2 PLCB3 PLCB4 PLCD1 PLCD4 PLCE1 PLCG1 PLCG2 PLCH1 PLCH2 PLCL1 PLCZ1 PLD1 PLD2 PLIN1 PLPP1 PLPP3 PLTP PMVK PNLIP PNLIPRP1 PNLIPRP2 PNPLA2 PNPLA3 PNPLA4 PNPLA5 PNPLA6 PNPLA7 PNPLA8 PPARA PPARD PPARG PPARGC1A PPP1R3A PPP2CA PPP2R1A PPP2R1B PRDX5 PRDX6 PRKAA1 PRKAA2 PRKAB1 PRKAB2 PRKAG1 PRKAG2 PRKAG3 PRLR PRM1 PRMT2IP PSAP PTDSS1 PTDSS2 PTEN PTGDS PTGES PTGES2 PTGES3 PTGIS PTGR1 PTGS1 PTGS2 PXMP2 PYROXD2 RAB3IP RARRES2 RBP3 RDH11 RDH12 RDH16 RETSAT RRP8 SAMD8 SAYSD1 SBF1 SBF2 SC5D SCAMP2 SCARB1 SCD SCD5 SCML1 SCP2 SEC14L2 SECISBP2 SERINC1 SERINC2 SERPINA3 SFI1 SFTPA1 SFTPB SGPL1 SHH SIGLEC6 SIGMAR1 SLC25A17 SLC27A1 SLC27A2 SLC27A3 SLC27A4 SLC27A5 SLC27A6 SLC35G1 SLC4A2 SLC4A4 SLC6A5 SLCO1B1 SLFN13 SLPI SMPD1 SMPD2 SMPD3 SOAT1 SOAT2 SORD SORL1 SPHK1 SPHK2 SPINK2 SPTLC1 SQLE SRD5A2 SREBF1 SREBF2 SRSF2 ST3GAL5 ST3GAL6 ST6GALNAC4 ST6GALNAC6 ST8SIA1 ST8SIA3 ST8SIA5 STAR STARD3 STARD4 STARD5 STS SULT1A1 SULT1A2 SULT1A3 SULT1B1 SULT1E1 SULT2A1 SULT2B1 SULT4A1 SUPT7L SYCP2 TBCD TBXAS1 TEX15 TFB2M TFCP2L1 TFF3 TGOLN2 THBD THRSP TM4SF1 TM7SF2 TMCO5A TMEM106B TNFRSF1A TPI1 TPP1 TRA TREM1 TRERF1 TSPAN8 TTPA TUT1 UCP3 UGCG UGT1A1 UGT2B10 UGT2B11 UGT2B15 UGT2B17 UGT2B4 UGT2B7 UGT8 VLDLR VRK3 VTN WWOX YWHAH ZNF197 ZNF202 ZNF563 ZNRF4
Column: srep36123-s2.xls-Table_S9_Genes_on_Exon_Array-GENE_SYMBOL
Caption: Supplementary Tables

Paper: PMC5095882
